Paper: PMC11031136
Gene lists read by software from the paper's tables and supplementary files (Rummagene). Names were converted to human gene symbols, whatever the organism studied; row order is not kept.

Column: supplementary_table_i_proteomic_results_cwae026.xlsx-Imputed-T_Gene_names; supplementary_table_i_proteomic_results_cwae026.xlsx-Non-imputed-T_Gene_names
Genes (134): RPS23, RPL4, C3, PIGR, RPS9, JUP, APOD, CIRSR, RPL18A, DSG1, ARGLU1, ATP5F1A, ZCCHC17, APOB, UQCRC2, PLG, ACACB, HSPD1, F2, C4BPB, RPL15, MCCC1, C1QC, RPL18, AMBP, PRDX1, VWF, APCS, RPS2, ATXN2L, FGA, ITIH2, RPL14, RPL10, CFL1, DCD, LPA, STAT1, HP, DYNC1H1, ST8SIA4, SERPINF2, MKI67, ERP44, SERPINA1, RPL7A, HRG, ACACA, ITLN1, MYO1G, ECM1, RPL3, FLNA, ITIH1, RPL8, FASN, ATP5F1B, C1QA, RPL21, C1QB, PC, C1orf35, HSP90AB1, PRKDC, A2M, GZMA, RACK1, FGG, PCCA, RAN, HPR, TTR, RP9, CFH, RPL23, RPL17, RPS15A, DHX9, SLC25A5, TF, RPS6, FN1, GZMH, APOH, RPS11, MYH9, FCN3, PCBP1, H4C1, CAD, RNF213, DDX3X, RPL11, GPR15, EEF2, PPIA, SERPINC1, PCMT1, RPS3, S100A8, RPH3A, HNRNPU, HSPA5, PZP, ARL6IP4, RPL27A, NOS2, IDH1, RPL6, RPL24, APOA1, S100A9, DSP, RPS8, HSPA8, SBSN, AHNAK, ISG20, F13A1, FGB, FCN2, MCM7, TUFM, CLTC, SERPINB12, CD5L, RPL28, VTN, FCGBP, NCAM1, C4BPA, PRF1, RPL7, RPL19

Column: supplementary_table_ii_proteomic_results_cwae026.xlsx-Supplementary_table_2_proteomic-T_Gene_names
Genes (138): KRT1, HPX, HBB, C4BPA, CFH, SERPINF2, ITLN1, APOC3, ITIH4, C1QA, F2, FCN3, KRT5, AHSG, GC, FLG, APOH, AMBP, SERPIND1, APOE, DSC3, CRTAC1, C5, FCN2, SERPINA4, KRT31, TF, CPN2, CPN1, CRP, H4C1, FGG, KPRP, C4BPB, KRT33B, F13B, KRT9, SAA4, KRT78, KRT77, VTN, APOA4, APCS, C1QB, FLG2, HRNR, C1S, PCCA, NCAM1, C6, KNG1, GPX3, JUP, DSG1, SERPINC1, KRT14, DSC1, CASP14, C7, SERPINA3, PON1, APOA2, SERPINB3, GSN, HP, PGLYRP2, KRT10, F12, APOD, KRT72, ALB, FBLN1, KRT16, APOC2, CFI, AGT, ITIH2, PRG4, APOA1, A1BG, SELENOP, ARG1, PZP, FABP5, C3, CP, PRH1, CFB, KRT86, HPR, CFHR1, SERPINA1, KLKB1, MST1, SBSN, GAPDH, C2, CPB2, ITIH3, ST8SIA4, PKP1, C1R, MASP2, IGFALS, CFP, AZGP1, A2M, KRT17, C1QC, CLU, SERPING1, KRT85, PLG, C8A, HGFAC, APOB, FN1, SERPINB12, C8G, SERPINF1, DCD, S100A9, F9, HABP2, TGM3, DSP, TTR, ITIH1, PIGR, C9, NOS2, HRG, LPA, KRT6A, CALML5, CSTA, CD5L, C8B

Column: supplementary_table_iii_proteomic_results_cwae026.xlsx-proteinGroups_MCF_with_stats-T_Gene_names
Genes (133): PRDX6, HSPA5, PRKDC, DHX9, COPA, RXYLT1, PFN1, SBSN, ACACA, PCCB, GAPDH, GASK1B, XYLT2, MYH14, KRT8, PPIA, EIF3A, KRT85, HSP90B1, KRT77, KRT16, NCCRP1, TXN, CAD, HUWE1, DSP, ALDOA, FABP5, LTF, RRBP1, GOLM2, PRDX1, GLO1, ECM1, GANAB, VCP, KRT14, YWHAZ, CAND1, KRT31, SERPINB3, PRDX4, STOM, FLG, UGDH, MAN1B1, KRT17, SRRM2, RPL4, AZGP1, SERPINB12, DCD, PKM, TGM3, ILF3, FLNB, RAN, GALNT6, KPNB1, CA2, CHST12, HSPA1A, MYH9, FLG2, UBA1, ACACB, HNRNPU, RPH3A, CASP14, KRT5, KRT10, KPRP, KRT78, MGAT2, KRT18, S100A8, PLEC, FLNA, KRT6A, MAN2A1, MCCC1, PRDX2, PKP1, CAT, SNRNP200, RACK1, KRT1, H4C1, ST8SIA4, CTSD, AHNAK, NUCLEOLIN, EEF1A2, ARG1, EPRS1, PCCA, DSC1, KRT9, PRPF8, S100A9, CDSN, HSP90AA1, HRNR, MANEAL, QSOX2, CLTC, HSPB1, KRT19, CHD4, POF1B, RPL15, RPL6, SDF4, DSG1, ALB, JUP, EEF2, NPM1, LYZ, ENO1, HSPA8, DSC3, GCN1, PC, HSP90AB1, KRT80, IQGAP1, FASN, CSTA, C5orf15, GOLIM4, LGALS3, DYNC1H1
